Paper: PMC12699916
Source: Rummagene, which extracts columns of genes from supplementary tables. Genes are given as human symbols even where the study used another organism, and not in the table's order.

Column: 12909_2025_Article_8161.nxml-Table_5-Unnamed_0
Genes (6): ATP5PF, F2, F3, F5, F7, F8
